Source: Rummagene, which extracts columns of genes from supplementary tables. Genes are given as human symbols even where the study used another organism, and not in the table's order.

Genes (44): OLIG3, ZNF619, ZHX3, ZNF215, TIGD5, NFATC3, ZNF766, ZNF44, ZNF706, ZNF599, ZNF77, ZNF623, HOXB2, SKOR2, TCF15, RFX7, ZBTB7A, MYOG, SMAD9, ZNF396, ZNF8, ZNF830, KLF3, PRR12, ZNF576, CRX, LHX4, TIGD7, NR2F1, ZNF382, ZNF316, RXRG, ZNF511, ZNF239, ZNF142, MLX, CAMTA1, ZNF76, ZNF471, ZNF699, ZNF735, ZNF121, ZNF329, MSX2
Column: HSR2-8-e71283-s008.pdf-372-TFAP2B

Genes (46): ZNF169, ZBTB41, LCOR, SRF, NFIX, POU3F2, ZNF189, GLYR1, PTF1A, SOHLH1, HES2, ZNF774, NCOA2, BPTF, SIM1, GATA4, ZNF701, ZNF98, SOX1, PAX4, ARX, FBXL19, SP9, ONECUT3, ZFPM1, ZNF350, ZNF793, TMF1, ZNF384, ZNF484, EN1, ZNF705G, ZXDC, TCF4, ZBTB33, ZNF547, ZNF559, CTCFL, SNAPC5, ZIC1, ZNF611, ZNF184, ZNF264, ZNF430, ZNF284, YBX1
Column: HSR2-8-e71283-s008.pdf-373-ZNF148

Genes (46): ZNF346, ZNF556, ZNF606, ZNF232, ZNF431, PRDM14, RORB, LBX1, ZNF837, SOX30, SP4, HOXD11, DLX5, HOXC8, ZNF155, SKOR1, SATB2, ZFHX3, TGIF2LX, ZNF195, MSANTD4, ZNF713, HOXB7, ZNF726, POU3F1, ZNF445, ZNF181, PRDM10, MECP2, ZNF141, RARB, ZNF823, ARID2, ZBTB18, PKNOX2, PURG, ZNF536, HOMEZ, NKRF, HOXB8, ZNF570, ZNF700, ZBTB26, ZFP14, ZNF225, NR1I2
Column: HSR2-8-e71283-s008.pdf-374-FOXE3

Genes (45): MTERF4, ZNF563, ZFP64, HSFX2, ZNF527, FOXB1, POU4F3, ZNF721, ZSCAN18, FOXG1, ARGFX, ZNF844, SIX6, KLF16, NR2F2, ZNF492, AHCTF1, ASCL4, ZNF770, BARHL1, TCF7L1, GPBP1L1, ZSCAN12, PRDM9, DRGX, SOX3, ZNF281, LMX1A, TBX20, FOXN4, SCAND3, TERB1, FOXJ2, ZNF800, ZNF132, MXI1, ZNF229, TET1, TIGD6, ZNF552, ZNF473, ZNF367, ZNF630, FOXD2, ZNF502
Column: HSR2-8-e71283-s008.pdf-375-TBPL1

Genes (45): ZNF607, SGSM2, ZNF32, GABPA, SOX15, ZNF891, NPAS3, ZNF879, ZKSCAN8, ZNF772, ZNF585B, ZNF615, HOXD1, ZNF197, NFXL1, ZNF211, DACH1, ZNF572, ZNF200, ZNF529, EBF2, TBX5, ZNF81, THAP6, HOXD12, ZNF675, PCGF6, TFCP2, NME2, CXXC1, TFAP2D, ZNF444, TTF1, PITX2, ZNF780B, MEF2D, ZNF28, ZNF765, ZNF557, OTX1, ZNF845, PRMT3, ZNF791, HIC2, TLX2
Column: HSR2-8-e71283-s008.pdf-376-ZNF280B

Genes (45): ZBTB10, ZNF112, ZNF517, CREB3L2, FEV, ZNF530, PAX7, RAX2, ZNF749, ZNF140, ARNT2, HOXC12, ZNF221, THAP12, ZNF829, TRPS1, ZNF23, ZNF250, NR6A1, ZNF451, ZNF827, RBCK1, CGGBP1, ZNF283, TBX19, OTX2, ZNF443, ZBTB49, ALX3, L3MBTL4, BSX, ZNF17, TCFL5, ZNF280D, MTERF2, ELF5, ZNF287, ZNF717, ZNF737, ZNF836, TFDP2, SOHLH2, ZNF865, SOX5, DBX2
Column: HSR2-8-e71283-s008.pdf-378-DMRTB1

Genes (46): ZNF561, SOX11, MGA, ZNF362, ZNF605, HLF, REPIN1, ZNF14, AEBP2, NRL, TBX3, TIGD1, ZBTB47, ZNF10, ZNF512, ZNF775, NEUROD4, ZNF410, ZNF654, PRDM8, ZNF320, LHX8, HMBOX1, SP3, ZNF571, ZNF711, PRDM5, ATMIN, ZNF658, DMRTA1, ZNF782, KLF17, SALL3, ZNF506, ZNF507, ZNF345, EVX2, TBR1, SPEN, ZSCAN2, BARX1, ZBTB43, ZNF260, FOXD4L6, ZNF524, ZXDB
Column: HSR2-8-e71283-s008.pdf-379-ARHGAP35

Genes (46): ZNF705D, ZNF667, ZNF233, ZNF692, MESP1, DLX1, ZNF728, ZNF680, MBD4, ZNF684, HOXD10, FAM170A, NPAS1, ZSCAN23, PGR, ZNF580, YBX2, WIZ, SCX, ZNF354C, FOXD1, ZNF676, BNC2, ZKSCAN5, KLF12, ZNF334, MTERF1, NR5A1, HSF2, FOXP4, OLIG2, DLX6, GATA5, SIX3, USF3, TSC22D1, PHF1, ZNF573, ZNF548, ZBTB21, ZNF22, ZNF419, SIX2, MEIS3, ZNF729, ZFP42
Column: HSR2-8-e71283-s008.pdf-380-ZNF780A

Genes (46): ZNF518B, SOX8, ZNF69, ZNF614, ZNF587, ZFP2, ZNF544, TCF23, HOXD3, FIGLA, ZNF569, EBF4, PEG3, CARF, HES6, FOXL1, ZNF479, ZNF880, ZSCAN32, ZNF655, ZNF214, ZNF485, ZNF575, KAT7, ATF6B, ZNF682, HINFP, POU5F2, ZNF33A, ZNF43, SAFB2, ZNF525, ZNF428, EMX1, ZSCAN5A, OSR1, ESX1, ZNF280C, MEOX2, ZNF816, ZNF12, ZNF286A, ZBTB24, ZNF300, NEUROG1, NFIB
Column: HSR2-8-e71283-s008.pdf-381-GSX1

Genes (43): HOXA2, NFIA, THAP9, ZNF727, DMBX1, GSX2, PRDM6, TSHZ3, ZNF84, ZNF649, ZNF644, FLYWCH1, THRA, LIN54, MKX, DMRT3, ZBTB8B, CENPT, ZNF397, HMX1, MYRF, GLI4, ZNF268, ZNF75D, ZNF418, ZNF808, ZBTB20, TEAD1, ZNF358, BHLHA9, LHX2, THRB, SHOX, FOXO4, ZNF518A, ZNF227, ZNF551, POU3F3, ZNF595, ZNF83, MZF1, NR2E3, MSANTD1
Column: HSR2-8-e71283-s008.pdf-382-ZNF100

Genes (32): NACC2, MSANTD3, ZBED3, DPRX, AEBP1, ZNF624, ZBED6, ZNF853, ZNF883, KCNIP3, FOXS1, TOPORS, ZNF670, CENPB, ZSCAN9, CC2D1A, FEZF2, NR2E1, ZNF761, TIGD4, SKI, MYPOP, ZNF814, IRX6, ZBTB8A, OLIG1, TGIF2LY, TBX18, ZNF488, ZNF616, ZNF322, L3MBTL3
Column: HSR2-8-e71283-s008.pdf-383-TSHZ2

Genes (1609): ELF4, TIGD5, LEF1, ZNF276, GTF2IRD2B, ISL1, ZNF184, MGA, ZNF587B, POU3F4, TFEB, SNAI3, HEY2, POU1F1, ZNF883, SALL4, CXXC5, ZNF678, PURA, SCMH1, HOXA4, YBX3, MXD4, BCL11B, ZNF565, ST18, ZNF160, TET1, NEUROD4, MEF2D, NFATC3, INSM1, SMAD4, ZFY, AR, ZSCAN5A, ZSCAN10, LBX2, SIM1, ZNF281, PRDM13, HMX2, HMGA2, IRX3, RFX2, HOXC6, HOXD11, ZNF142, ZNF367, SGSM2, NKRF, LCOR, ZNF583, ZNF454, ZNF404, HOXC5, TSHZ1, ZNF496, ZNF354B, ZNF461, NPAS3, ZNF530, GCM2, ZNF732, TFDP2, ZNF180, SAFB2, ZSCAN21, FOXJ3, PLAG1, CSRNP3, ZZZ3, ZNF511, ZFHX3, FOXL1, CDX1, HSFX2, ZNF623, ARX, FOXK2, HIC1, SATB2, ZNF609, ELF3, ZNF662, PRDM9, ZNF780B, ZNF527, ZNF703, NEUROG2, RFX4, ZKSCAN2, KAT7, ZNF45, OTP, L3MBTL4, NR1D2, ZNF791, ZNF101, ZNF341, ZNF649, SPIB, THYN1, TCF15, MEF2A, OVOL3, TFCP2L1, ZNF135, ZNF90, SP6, IRF7, ZNF594, TWIST1, CAMTA1, KLF9, ZBTB21, ZNF28, MBD3, MTERF3, HOXD12, MYBL2, HES2, ZFP30, L3MBTL1, SEBOX, ZNF548, NFE2L3, FOXC1, ZNF735, ZNF74, HINFP, KLF4, HOXB13, ZNF595, CSRNP2, ASCL3, YY1, ZNF683, ZNF704, MXD3, PAX9, HIVEP2, ZNF592, ZNF470, SP110, ZBTB3, ZNF154, HOXA5, ZKSCAN5, ZNF486, MSGN1, POU2F1, SOX18, THAP5, ZSCAN31, MSANTD3, CENPX, ZBTB7A, FOXC2, FOXD4L3, SETBP1, POU2F2, FOXG1, SP7, TBX2, RARG, SIX3, MBD2, ZNF654, ZNF417, ZKSCAN4, ASCL1, IKZF1, SIX4, DRGX, FOXD3, ZNF714, ZNF786, ADNP2, ZBTB22, IRX2, STAT6, MYF5, NFATC1, MEIS1, E2F8, ZNF19, FOXJ1, NR2C1, ZFX, EEA1, SCAND3, ZNF93, ZFP57, ZNF177, ZNF696, HOXA13, HOXD9, DPF1, ZNF331, ZSCAN2, THAP9, TFAP2C, HOXD13, ZNF233, RARB, SCRT1, SOX14, CPEB1, IRX4, HIVEP1, ZNF79, BARX1, ZNF280A, DACH1, ZNF446, HLF, PPARG, ARNT, FOXI2, FOXH1, IRX1, POU4F2, ZNF480, HMX3, ZSCAN29, ZNF189, ZNF75A, ATF2, ASCL4, TCF20, CREB3L1, ZNF136, LHX3, PURB, ZNF677, FOXO4, ZNF449, ZNF419, HBP1, SCRT2, PROX1, ZXDB, CDX2, PAX7, ZNF415, KLF1, ZNF440, ZNF98, HOXB6, HOXC8, RLF, ZNF765, NCOA1, BHLHA9, ZNF273, ZBED3, FOXI1, ZNF614, PAX4, EN1, HSFX1, PHOX2B, FOXP4, NEUROD2, ZNF300, HSFY1, FERD3L, ZNF850, ZNF708, FIZ1, ZNF253, ZNF605, THAP1, JUN, TCF7, ERG, ZNF853, LYL1, TIGD3, ZNF526, ZNF844, RFX8, ZBTB8B, ZBTB12, NR4A3, GLI3, MYCL, ZNF771, ZIC2, TET2, FOXM1, NR1H3, FOXP2, HSF1, REPIN1, SOX17, RFX7, TFAP2A, ESR1, ZNF117, SAFB, ZNF749, ZNF865, GATA3, ZNF347, TFDP3, TTF1, HOXC13, ZNF385D, NHLH2, ZNF763, ZNF44, GATA2, PAX2, ZBTB33, NFE2L2, SKI, MIXL1, ZNF630, NR1H2, ZSCAN26, SMYD3, BCL6, ZNF223, ZFP14, DMRT3, ZNF225, ZNF621, ZSCAN12, KDM2A, SOX13, ZFP62, E2F7, CEBPA, NFIX, NANOG, MBD6, EOMES, ZNF257, ZBTB17, ZNF891, ZBTB14, E2F3, FOXD1, FOXF2, HOXD8, ZNF784, IRF4, FOXN3, HOXC4, ZNF133, ETV3L, PLSCR1, ZNF264, HOXC10, HOXB4, ZNF256, RUNX2, MSX2, ZNF664, ZNF823, CCDC17, TBX21, ZNF260, ZNF568, RHOXF2B, IRF3, KLF11, ZNF729, ZNF770, ZNF783, ZNF888, ZNF442, ZNF674, FEZF1, NCOA2, ZBTB41, NCOA3, HOXB8, ZNF713, ZNF473, ZNF554, ZNF37A, ZNF521, DBP, TRAFD1, ZNF268, ZNF77, GRHL2, ZNF197, EN2, ZNF7, ZNF575, FOSB, PAX3, ETV2, KLF12, ZNF879, PATZ1, XBP1, ZNF232, TRPS1, ZNF576, PCGF6, USF1, ZNF507, NR2F6, MYPOP, ZBTB10, FOXO6, KLF10, BHLHE22, ZNF841, ETV3, ZNF439, RXRB, ZIM3, ZNF175, ZNF676, NR2E3, ZNF485, ZNF431, RORB, E2F2, ZNF267, ZNF721, SP4, PLAGL1, ZNF559, DDIT3, SMAD3, ZBTB7C, DMBX1, ZNF418, ZBTB45, ZNF761, ZNF91, ZNF639, AEBP1, ZNF337, CREB1, FIGLA, ZNF474, TP73, ZNF410, NFXL1, TBX10, GFI1B, ZNF143, HES4, ZNF805, GATAD2A, ZNF510, PBX4, ZNF512B, GTF2B, RFX3, TBR1, ZGLP1, PAX8, ALX1, HOXD10, ZBTB18, POU3F3, ZNF329, SLC2A4RG, ZFP82, ZNF85, ZNF335, ZNF684, ZNF670, SALL1, TIGD2, MEOX1, ZNF793, PDX1, ZSCAN22, MXD1, ZNF616, TLX3, PTF1A, STAT5A, ZBTB47, FOXQ1, KLF6, MAZ, SPI1, INSM2, ZGPAT, ZNF235, E4F1, ZNF266, ZNF302, ZBTB2, ZNF558, POU2AF1, ZNF768, DMRTC2, DRAP1, LIN28B, ZNF326, ADNP, DLX6, HNF1B, NFKB1, ZSCAN25, ZNF318, TCF4, ZNF66, NEUROG3, FOXD4, ZNF490, GMEB1, ELF1, CTCFL, REL, ZNF836, MSX1, RUNX3, TFAP2D, OTX1, NFYC, NR2F2, ZNF627, ARID3C, SNAI1, ZNF100, ETV4, ZBTB43, ZNF800, ZNF234, MBD1, BPTF, ZBED6, ZSCAN18, ZNF84, CENPA, MAFA, ZIK1, DBX1, GZF1, MAFG, ATF5, ZNF217, NFATC4, ZNF296, JDP2, EBF2, ZNF112, ZNF596, EHF, SKOR2, PHF1, PKNOX1, FOXP1, MEF2B, ZNF425, TCFL5, CENPB, ZBTB35, ZEB2, ZBED1, DLX3, ZNF169, AKNA, FAM170A, EGR3, ZNF648, KCMF1, ZNF320, ZNF628, FOXK1, SP140, RORC, ZNF679, HNF1A, BATF2, ZNF716, NFAT5, ZNF80, NR1I3, MYRF, ZNF726, ZNF710, ZNF444, ZNF407, ZNF563, MAX, CGGBP1, ZIM2, SOHLH2, ZNF561, L3MBTL3, ZNF408, TERB1, ELK1, ATMIN, ZSCAN9, ZNF727, ZNF304, ZNF562, PAX1, ARNT2, EGR2, ZNF226, ATF6, ZNF653, PBX3, ZNF334, FOXN1, ZNF394, TBX1, NFIA, RAX, NR5A2, SP140L, SRCAP, ZNF569, VDR, YBX1, MBNL2, ZNF724, THAP8, ZFHX2, ZSCAN20, MTF2, ZNF620, ZNF589, DUXA, NEUROG1, NANOGNB, GRHL1, PREB, HOXD4, PRMT3, SRY, CUX2, LCORL, IRX5, ZNF626, RELB, ZNF618, ZNF354A, ZNF665, THAP3, GSX1, ZBED4, ZNF423, PAX6, ZNF497, ZNF35, TIGD1, ZNF586, PGR, NR1D1, FOXD4L5, ZIC5, E2F5, NOBOX, HOXA7, AHR, ISX, RFX6, TFE3, RARA, SP3, ZNF239, CPXCR1, TSHZ2, ZNF17, SOX5, ZNF282, FOXD4L1, MYOG, MITF, IKZF2, ATOH8, NFIL3, ZNF248, TBX18, ZNF155, ZBTB32, ZNF275, TERF2, ZNF182, TFAP4, ZNF487, LIN54, CREB3, ZNF652, CXXC4, AHDC1, ZNF544, NEUROD6, ZNF655, ZNF699, HEYL, ZNF99, NFKB2, HNF4G, ZNF598, ZBTB44, POU6F1, ZNF709, RAG1, ZNF581, ZNF514, TPRX1, GATA5, CREB3L2, ZSCAN16, NR4A1, SP9, ZNF682, HOXA11, ZNF814, DEAF1, NR3C2, ZNF695, IRF5, ZNF517, ZNF286A, GLIS3, KDM5B, TCF7L1, STAT3, ZFPM2, HOXA6, GTF3A, MTERF1, ZNF443, ZNF830, SNAPC2, ZNF385C, EGR1, ZNF671, HEY1, HMGA1, ZNF227, PRDM6, TEF, ARID3A, TIGD6, NR6A1, ZKSCAN1, IKZF3, ZNF503, RBCK1, ZNF202, MYT1, TAL1, ZSCAN32, ZNF469, CARF, FOXE1, OSR1, VEZF1, BHLHE23, ZBED5, ESX1, PHOX2A, POU4F3, ZBTB7B, ZNF610, EVX1, ZNF550, HSF2, ZNF287, GMEB2, DACH2, FOS, ZNF624, RBPJ, ZNF777, TGIF2LY, LHX1, IKZF5, NRF1, DBX2, GATA6, TERF1, ZFP64, TBX20, JAZF1, NANOGP8, SPDEF, THAP2, CHCHD3, RREB1, THAP11, CEBPZ, HIC2, SOX1, SCML4, MKX, CENPS, EBF3, DNMT1, ZNF414, MECOM, ZNF429, ZIC1, SOX7, ZIC4, AIRE, ZFP28, ZSCAN5C, FOXA3, ANKZF1, ZNF813, ZBTB42, SMAD9, TFCP2, SHOX2, PRDM5, ETV6, ZBTB16, TWIST2, GLYR1, ARID5B, ZNF205, MYOD1, LHX4, ZNF92, ZNF24, ZSCAN23, GBX2, ZNF230, SALL3, ZNF48, SOX11, IRX6, ZNF571, SOX30, ZNF566, ZNF236, PURG, SETDB1, ZNF292, ZNF766, ZNF567, AKAP8L, GPBP1, ZNF629, ZNF773, SP1, DPRX, NR1H4, KLF5, ZNF229, MYRFL, ZNF14, ZNF121, VENTX, ZNF880, SCX, ZNF26, TBPL2, VSX1, ZUP1, KLF7, RBSN, PRDM4, ZNF549, SOX15, ZNF775, SOX21, ZFP41, ZNF250, ONECUT3, SP5, PRDM8, LHX8, ZNF81, ZNF516, REST, ZNF132, BRF2, ZNF528, ZNF181, ESRRG, SP100, HOXB1, DMRTA1, ZNF10, ZNF705A, ZNF625, FOXF1, SPZ1, MAFB, SKOR1, ZHX1, KDM2B, AHRR, ZNF484, ZNF396, ETS2, IRF2, HSFY2, NR1I2, POU3F1, ZNF774, ZNF285, ZNF221, NACC2, NFX1, E2F6, BACH1, GATA4, ZNF311, ZNF316, MAFF, OVOL2, ARGFX, AHCTF1, NFE2L1, IRF6, TRERF1, FOXP3, OLIG2, DPF3, CASZ1, FOXA1, RHOXF2, ZNF114, PAX5, ZFP2, ZNF560, POU5F1, ZNF619, CENPT, ZNF585B, SOX6, ZNF148, ZNF366, THAP4, NHLH1, HES3, ZNF552, SIM2, ZMAT4, MEIS2, KIN, ZBTB25, DLX2, MYSM1, GBX1, PPARD, PA2G4, TEAD2, ZBTB1, HSF4, TBX15, PRR12, IRF8, CREM, SALL2, PHF20, ZNF524, PHF21A, SOX2, SIX5, NFIB, LMX1B, CUX1, ZXDA, PKNOX2, TLX1, ZNF599, ZNF224, BHLHE41, ZNF680, ZNF827, HMG20A, TCF3, MZF1, ATOH1, ZNF157, SNAPC4, ZNF564, ETV5, ZNF547, ASH1L, ZNF672, DLX1, BBX, SNAI2, FLYWCH1, SOX12, TGIF2, SPIC, OVOL1, ZNF506, ZNF574, ZNF790, EMX2, HOXC9, ATF4, ELF5, ZNF76, NFATC2, BNC1, DMRTB1, ZNF479, FOXL2, ARID3B, GSX2, NFIC, ZNF718, ZBTB39, ZNF546, ZNF540, HOXA10, IKZF4, ZNF746, MNX1, ZFP42, MAF, PRRX2, HNF4A, ZNF385A, ZNF829, TCF23, ZNF551, ZNF397, FOXD2, ZNF20, ZNF536, THRB, TBXT, ZBTB37, ETV1, ZNF451, CREB5, CDX4, TFEC, ZNF816, ZNF222, ZNF740, FOXN2, ZNF70, TFAP2E, GATAD2B, POU4F1, ZFP92, REXO4, MTERF4, ZXDC, ZFAT, MTERF2, HMX1, DLX5, ZNF641, CDC5L, MYB, TIGD4, KCNIP3, ZNF772, PROX2, RUNX1, ZNF606, ZNF138, ETS1, SIX2, DZIP1, SETDB2, CXXC1, PEG3, JUND, TEAD4, RFX1, THAP6, ZFP91, ZKSCAN3, ZNF878, LBX1, ARID5A, PBX1, ZNF165, MTF1, CSRNP1, ZNF30, CREB3L3, ZBTB5, ZNF667, HOXA9, ZNF346, LHX6, ZNF354C, ZNF280D, SP8, ZNF675, ZNF8, SKIL, RELA, KLF13, FOXA2, RXRA, ATF1, ZNF717, ASCL5, ZNF274, BARHL2, MESP2, LEUTX, ELF2, ZNF570, ZNF518A, ERF, GLIS2, HOXB5, AEBP2, NR4A2, DNTTIP1, HOXB2, ZNF214, HMBOX1, KLF16, TP63, ZNF71, ZNF345, ZNF705G, ZNF398, HOXD3, HIF3A, ZFP3, ZNF845, ZNF669, JRKL, BAZ2A, ZBTB9, RXRG, ZSCAN4, ZBTB38, ZBTB34, ZNF436, ZNF25, ZNF317, SOX10, ZNF3, ZNF600, DMRT1, ZNF658, MNT, ZNF416, CHAMP1, STAT4, BNC2, BARX2, ZNF584, KMT2B, STAT1, ZNF799, ZNF792, ZNF697, SREBF1, ZBTB49, CBLL2, TFDP1, UBP1, ZNF212, GLI1, SOHLH1, GTF2I, ZNF587, ZBTB20, NFE2, ZNF613, ZNF468, ZNF519, ZHX3, PRRX1, HES1, ZNF501, FOXB2, ZNF529, ZNF513, ZNF134, ESRRB, ZBED2, ZBTB24, KMT2A, ZNF608, KLF2, MLXIPL, HOXB9, ZNF518B, ZBTB4, ZNF213, USF2, ZNF852, ZNF140, THAP12, ZNF646, ZNF343, ZNF23, PITX1, TCF21, GRHL3, BCL6B, NOTO, JUNB, POU3F2, MBD4, PPARA, ESR2, DR1, HAND2, RBAK, AKAP8, EPAS1, KLF15, ATF3, HMGN3, DMRT2, ATOH7, NEUROD1, ZNF705D, POU2F3, ZNF611, FOXN4, ZNF428, ZNF324B, FOXO1, ARHGAP35, ZNF438, FLI1, ZNF358, DOT1L, TBX5, ZNF750, NPAS2, ZNF146, ZNF821, ZNF711, ATF7, HOXA3, ZNF471, ZNF875, CEBPB, GTF2IRD1, PCGF2, ZFP1, FOSL1, PIN1, ZNF16, ZNF141, ZBTB6, YY2, ZNF837, TCF24, GCM1, ZNF384, HES6, ANHX, TFAP2B, FOSL2, ESRRA, EMX1, ZNF365, NFYA, KLF14, ZNF692, ZNF579, MYNN, ZNF18, HOXB7, FEV, PRDM2, MAFK, BAZ2B, ZNF780A, TGIF2LX, YBX2, NAIF1, ZNF597, CREB3L4, GLIS1, ZNF835, FOXO3, HDX, ZNF668, ZFP37, ZNF208, ZNF174, OLIG3, ZC3H8, ZNF728, ZNF555, TBX19, ZMAT1, ZNF430, ZNF432, SHOX, LTF, TBX3, ZNF730, ZSCAN1, ZNF263, HOXA1, ZNF83, ZNF34, ZHX2, LHX9, CC2D1A, FOXI3, ZNF736, ZNF441, SATB1, ZKSCAN7, FOXJ2, GFI1, GLI4, ZNF689, ZNF254, ZNF846, OTX2, BCL11A, CTCF, E2F1, ZNF493, FOXD4L4, ZNF804B, ZNF582, ZBTB48, DMTF1, DLX4, ZNF691, TSC22D1, HIF1A, ZNF789, SON, ZFPM1, CLOCK, TEAD3, TBX4, ZNF541, ZNF525, MEF2C, ZBTB40, SP2, SIX6, ZNF57, HELT, ISL2, GPBP1L1, OLIG1, ZNF33A, PITX3, ZNF219, ZNF445, TBX22, ZNF280B, HLX, NME2, MEIS3, TCF12, ZNF500, SNAPC5, BACH2, WT1, ZBTB46, ZEB1, ZNF333, NRL, SOX8, MLX, ZNF395, ZFP69, ZNF2, ZNF701, TP53, VSX2, HMG20B, ZNF705B, PRDM14, SPEN, ZNF782, ZNF615, ZNF426, TET3, VAX1, ZNF467, THAP10, ZNF43, ZBTB26, CIC, ZNF483, DMRTA2, ZNF280C, NR0B1, HESX1, GABPA, ZNF420, PRDM1, MSC, NR5A1, ZNF69, MYCN, ZNF512, ZNF251, BARHL1, LMX1A, HOMEZ, ZNF747, ZNF707, ZSCAN30, TEAD1, HOXC12, THAP7, CEBPE, ZNF831, ZNF776, ZNF75D, HOXB3, EGR4, CEBPG, ZNF706, ZNF804A, FOXS1, POGK, ZNF382, ZNF12, ZNF284, SOX4, ZBED11, BHLHE40, POU6F2, ZFHX4, ZNF787, ZNF573, ZNF543, ZNF324, TBP, ZBTB11, ZNF557, HIVEP3, ZNF764, HES7, GSC, CREBL2, CRX, FOXR2, NR2F1, SMAD1, RHOXF1, ZNF107, ZNF383, FEZF2, E2F4, ZNF607, ZNF785, ZNF688, ZNF737, POU5F1B, ZNF585A, ZNF860, MYF6, HOXD1, HSF5, ZNF660, XPA, NPAS4, SIX1, STAT2, CAMTA2, LHX2, GTF2IRD2, ZNF33B, ZNF207, STAT5B, PITX2, TBX6, PROP1, ARID2, RAX2, TOPORS, GATA1, BHLHA15, BSX, EBF4, MLXIP, NR2C2, ETV7, ZNF322, ZNF277, EVX2, MYC, ZNF41, ASCL2, ZNF211, MSANTD1, THRA, FOXB1, LHX5, ZNF687, ATF6B, ZNF385B, POU5F2, ZNF362, SREBF2, ZNF283, FOXE3, ZNF532, ZKSCAN8, ZSCAN5B, HES5, ZNF502, RBPJL, ZBTB8A, ZNF200, VAX2, ZNF391, ZNF215, ELK4, ZNF460, GSC2, EBF1, MSANTD4, ONECUT1, KLF17, ZNF808, ONECUT2, GLMP, ZNF492, IRF1, SOX3, ZNF644, RORA, ZNF843, MYT1L, BATF3, ZNF319, TIGD7, ZFP90, UNCX, ZNF580, SOX9, DUX4, ZNF556, TCF7L2, ZFP69B, ZNF433, HOXC11, TGIF1, ZNF578, CBX2, ELK3, PRDM12, ZNF350, ZNF491, MECP2, ZNF195, PRDM10, FOXD4L6, KLF8, TBPL1, BMAL2, ZNF534, ZNF577, OSR2, SRF, ALX4, MXI1, PLAGL2, ZNF488, USF3, HHEX, NR2E1, HOXA2, PRDM16, NFYB, CEBPD, JRK, NPAS1, TAL2, ZNF572, IRF9, BATF, LIN28A, KLF3, FBXL19, NR3C1, MYBL1, ZNF681, PRDM15, TMF1, MEOX2, ZNF22, ZNF462, ALX3, CREBZF, GLI2, TSHZ3, ZNF124, BMAL1, ZIC3, PBX2, TLX2, ZNF700, SMAD5, HAND1, FOXR1, ZNF32, ZNF778, RFX5, MESP1, WIZ
Column: HSR2-8-e71283-s005.xlsx-tf-TF; HSR2-8-e71283-s006.xlsx-Integrated_topRank_4-TF

Paper: PMC12464728 (part 2 of 2)
